Paper: PMC4035269
Gene lists read by software from the paper's tables and supplementary files (Rummagene). Names were converted to human gene symbols, whatever the organism studied; row order is not kept.

Column: pbio.1001869.s010.docx-0-Gene_name
Caption: nodes tether the network together. Nodes with high betweenness or reachability are listed in **Table S1**  List of nodes with highest reachability and betweenness in the network.(DOCX)  Click here for additional data file
Genes (19): A2M, APP, CASP3, CST6, CSTA, CTSL, ELANE, F2, FURIN, HTRA2, KLK4, KNG1, MMP11, PCSK5, PCSK7, PIGK, PLG, SERPINA1, TMPRSS15
